Paper: PMC10360078 (part 1 of 7)
Source: Rummagene, which extracts columns of genes from supplementary tables. Genes are given as human symbols even where the study used another organism, and not in the table's order.

Column: NRR-18-2482_Suppl1.pdf-0-Unnamed_0; NRR-18-2482_Suppl1.pdf-0-Unnamed_15
Caption: Differentially expressed genes identified in this study (CSCI_4w vs. sham)
Genes (7): RBM5 KRIT1 CFLAR KLHL13 ANKIB1 CYP26B1 NFYA

Column: NRR-18-2482_Suppl1.pdf-1-Unnamed_0; NRR-18-2482_Suppl1.pdf-1-Unnamed_15
Caption: Differentially expressed genes identified in this study (CSCI_4w vs. sham)
Genes (7): MTMR7 KDM1A POLDIP2 SLC7A2 ARF5 RBM6 FKBP4

Column: NRR-18-2482_Suppl1.pdf-2-Unnamed_0; NRR-18-2482_Suppl1.pdf-2-Unnamed_15
Caption: Differentially expressed genes identified in this study (CSCI_4w vs. sham)
Genes (7): ARX NDUFAB1 CDC27 PDK4 ST7 SKAP2 SLC25A5

Column: NRR-18-2482_Suppl1.pdf-3-Unnamed_0; NRR-18-2482_Suppl1.pdf-3-Unnamed_15
Caption: Differentially expressed genes identified in this study (CSCI_4w vs. sham)
Genes (8): KMT2E PRKAR2B MYCBP2 CREBBP CACNG3 POLR2J ATOSB ZFX

Column: NRR-18-2482_Suppl1.pdf-4-Unnamed_0; NRR-18-2482_Suppl1.pdf-4-Unnamed_15
Caption: Differentially expressed genes identified in this study (CSCI_4w vs. sham)
Genes (7): CACNA1G TAC1 KDM7A RALA TMEM132A ZNF263 AP2B1

Column: NRR-18-2482_Suppl1.pdf-5-Unnamed_0; NRR-18-2482_Suppl1.pdf-5-Unnamed_15
Caption: Differentially expressed genes identified in this study (CSCI_4w vs. sham)
Genes (8): ADIPOR2 PAX6 MARK4 PAFAH1B1 GTF2IRD1 IFRD1 BLTP2 ETV1

Column: NRR-18-2482_Suppl1.pdf-6-Unnamed_0; NRR-18-2482_Suppl1.pdf-6-Unnamed_15
Caption: Differentially expressed genes identified in this study (CSCI_4w vs. sham)
Genes (8): CDKL5 JARID2 MYLIP SYN1 LUC7L CACNA2D2 TEAD3 ADAM22

Column: NRR-18-2482_Suppl1.pdf-7-Unnamed_0; NRR-18-2482_Suppl1.pdf-7-Unnamed_15
Caption: Differentially expressed genes identified in this study (CSCI_4w vs. sham)
Genes (13): RPS20 TENM1 NFIX ZNF207 CSDE1 SPAG9 NISCH REV3L MED24 SEC62 RANBP9 UBE3C IFFO1

Column: NRR-18-2482_Suppl1.pdf-8-Unnamed_0; NRR-18-2482_Suppl1.pdf-8-Unnamed_15
Caption: Differentially expressed genes identified in this study (CSCI_4w vs. sham)
Genes (10): FYN CLCN6 TSPAN9 LYPLA2 BTBD7 HIVEP2 RNF216 MBTD1 AKAP8L SCMH1

Column: NRR-18-2482_Suppl1.pdf-9-Unnamed_0; NRR-18-2482_Suppl1.pdf-9-Unnamed_15
Caption: Differentially expressed genes identified in this study (CSCI_4w vs. sham)
Genes (8): GABRA3 SLC7A14 EXTL3 CALCOCO1 PPP5C SYT7 DPF1 RABGAP1

Column: NRR-18-2482_Suppl1.pdf-10-Unnamed_0; NRR-18-2482_Suppl1.pdf-10-Unnamed_15
Caption: Differentially expressed genes identified in this study (CSCI_4w vs. sham)
Genes (8): STMN4 RNF14 ANGEL1 CLK1 ZMYND11 XYLT2 YAF2 GPRC5A

Column: NRR-18-2482_Suppl1.pdf-11-Unnamed_0; NRR-18-2482_Suppl1.pdf-11-Unnamed_15
Caption: Differentially expressed genes identified in this study (CSCI_4w vs. sham)
Genes (7): CD74 PHLDB1 NUDCD3 ZRANB1 ATP2C1 NCDN ISL1

Column: NRR-18-2482_Suppl1.pdf-12-Unnamed_0; NRR-18-2482_Suppl1.pdf-12-Unnamed_15
Caption: Differentially expressed genes identified in this study (CSCI_4w vs. sham)
Genes (9): NDUFS1 SAMD4A GRAMD1B GABRA1 NRXN3 FHL1 RB1CC1 SPAST RNF10

Column: NRR-18-2482_Suppl1.pdf-13-Unnamed_0; NRR-18-2482_Suppl1.pdf-13-Unnamed_15
Caption: Differentially expressed genes identified in this study (CSCI_4w vs. sham)
Genes (11): ERP44 HSF2 UBR2 POU2F2 PHF20 AKAP11 SEC63 CD44 PLEKHO1 AGPAT4 TOMM34

Column: NRR-18-2482_Suppl1.pdf-14-Unnamed_0
Caption: Differentially expressed genes identified in this study (CSCI_4w vs. sham)
Genes (10): IKZF2 MUSK SARS1 RABEP1 ARID4A GRN EIPR1 TBPL1 FAM13B BCLAF1

Column: NRR-18-2482_Suppl1.pdf-14-Unnamed_15
Caption: Differentially expressed genes identified in this study (CSCI_4w vs. sham)
Genes (9): MUSK FAM13B IKZF2 GRN EIPR1 TBPL1 BCLAF1 RABEP1 ARID4A

Column: NRR-18-2482_Suppl1.pdf-15-Unnamed_0; NRR-18-2482_Suppl1.pdf-15-Unnamed_15
Caption: Differentially expressed genes identified in this study (CSCI_4w vs. sham)
Genes (8): PIAS1 ZCCHC8 TMSB10 SLC4A7 ABCF2 GABARAPL2 LRRC7 ATP6V0A1

Column: NRR-18-2482_Suppl1.pdf-16-Unnamed_0; NRR-18-2482_Suppl1.pdf-16-Unnamed_15
Caption: Differentially expressed genes identified in this study (CSCI_4w vs. sham)
Genes (9): VCAN TUBG2 CDH1 CUL3 VCL ZZZ3 TRIO HOXC8 USP2

Column: NRR-18-2482_Suppl1.pdf-17-Unnamed_0; NRR-18-2482_Suppl1.pdf-17-Unnamed_15
Caption: Differentially expressed genes identified in this study (CSCI_4w vs. sham)
Genes (9): JADE2 STAU2 CTNNA1 PHF23 INPP4A ZIC2 ADRB1 TNC DCUN1D1

Column: NRR-18-2482_Suppl1.pdf-18-Unnamed_0; NRR-18-2482_Suppl1.pdf-18-Unnamed_15
Caption: Differentially expressed genes identified in this study (CSCI_4w vs. sham)
Genes (8): ROS1 YTHDC2 TPR ATP6V1H HDAC9 GPM6B ZNF800 MAP4

Column: NRR-18-2482_Suppl1.pdf-19-Unnamed_0; NRR-18-2482_Suppl1.pdf-19-Unnamed_15
Caption: Differentially expressed genes identified in this study (CSCI_4w vs. sham)
Genes (7): CELF2 FAM120A ADAMTS6 R3HDM1 RSF1 ARID1B VAMP3

Column: NRR-18-2482_Suppl1.pdf-20-Unnamed_0; NRR-18-2482_Suppl1.pdf-20-Unnamed_15
Caption: Differentially expressed genes identified in this study (CSCI_4w vs. sham)
Genes (8): BCAR1 PIK3CB PLEKHA5 MPHOSPH9 PPP1R3F CYBA NEXMIF FHIP1B

Column: NRR-18-2482_Suppl1.pdf-21-Unnamed_0; NRR-18-2482_Suppl1.pdf-21-Unnamed_15
Caption: Differentially expressed genes identified in this study (CSCI_4w vs. sham)
Genes (11): LY75 MCF2L2 MRTO4 KIF1B ARID4B NNAT FOXC1 THRAP3 AP5M1 PTPRN TTC17

Column: NRR-18-2482_Suppl1.pdf-22-Unnamed_0; NRR-18-2482_Suppl1.pdf-22-Unnamed_15
Caption: Differentially expressed genes identified in this study (CSCI_4w vs. sham)
Genes (7): CYFIP2 TAB2 FAM168A NOP58 CUL1 KCNH2 SZRD1

Column: NRR-18-2482_Suppl1.pdf-23-Unnamed_0; NRR-18-2482_Suppl1.pdf-23-Unnamed_15
Caption: Differentially expressed genes identified in this study (CSCI_4w vs. sham)
Genes (9): PUM2 CDK14 ZFR PITHD1 ATP11B RC3H2 KMT2C LAMC2 CCDC85A

Column: NRR-18-2482_Suppl1.pdf-24-Unnamed_0; NRR-18-2482_Suppl1.pdf-24-Unnamed_15
Caption: Differentially expressed genes identified in this study (CSCI_4w vs. sham)
Genes (10): YBX3 CDK17 PSD PPP1R12A MXD1 DNAJC25 CAMK2B TBXAS1 NDC1 WNK1

Column: NRR-18-2482_Suppl1.pdf-25-Unnamed_0; NRR-18-2482_Suppl1.pdf-25-Unnamed_15
Caption: Differentially expressed genes identified in this study (CSCI_4w vs. sham)
Genes (8): DGAT2 SFSWAP PRDM6 CCAR1 NCKAP1 GPBP1 QSER1 RIMBP2

Column: NRR-18-2482_Suppl1.pdf-26-Unnamed_0; NRR-18-2482_Suppl1.pdf-26-Unnamed_15
Caption: Differentially expressed genes identified in this study (CSCI_4w vs. sham)
Genes (8): LIMCH1 WAPL ELMO2 RPL18 BICRA U2AF2 TAF2 CDON

Column: NRR-18-2482_Suppl1.pdf-27-Unnamed_0; NRR-18-2482_Suppl1.pdf-27-Unnamed_15
Caption: Differentially expressed genes identified in this study (CSCI_4w vs. sham)
Genes (10): ERBB3 PDIA5 ZNF76 ZC3H15 SPEN SLC12A2 PKN2 BTBD1 HIPK2 IPO5

Column: NRR-18-2482_Suppl1.pdf-28-Unnamed_0; NRR-18-2482_Suppl1.pdf-28-Unnamed_15
Caption: Differentially expressed genes identified in this study (CSCI_4w vs. sham)
Genes (9): CTNNA2 SNAP91 FOXJ2 SLK CDK13 YBX1 PPP2R5A SEC61A2 MAP2K4

Column: NRR-18-2482_Suppl1.pdf-29-Unnamed_0; NRR-18-2482_Suppl1.pdf-29-Unnamed_15
Caption: Differentially expressed genes identified in this study (CSCI_4w vs. sham)
Genes (8): KLF6 FGFR2 ARFGEF1 SPI1 MPPED2 ELAVL1 SMARCD1 TRMT11

Column: NRR-18-2482_Suppl1.pdf-30-Unnamed_0; NRR-18-2482_Suppl1.pdf-30-Unnamed_15
Caption: Differentially expressed genes identified in this study (CSCI_4w vs. sham)
Genes (8): TRO SYT1 RHOA PKM NAV3 NEO1 ROCK1 EVI5

Column: NRR-18-2482_Suppl1.pdf-31-Unnamed_0; NRR-18-2482_Suppl1.pdf-31-Unnamed_15
Caption: Differentially expressed genes identified in this study (CSCI_4w vs. sham)
Genes (8): FTSJ1 KIF2A PSME4 MEF2A ACSL4 LAPTM4A INPP5A OTUD5

Column: NRR-18-2482_Suppl1.pdf-32-Unnamed_0; NRR-18-2482_Suppl1.pdf-32-Unnamed_15
Caption: Differentially expressed genes identified in this study (CSCI_4w vs. sham)
Genes (8): KCNAB2 RORA VPS35 MAOB DNAJA2 TRPC7 ERLEC1 MAPK6

Column: NRR-18-2482_Suppl1.pdf-33-Unnamed_0; NRR-18-2482_Suppl1.pdf-33-Unnamed_15
Caption: Differentially expressed genes identified in this study (CSCI_4w vs. sham)
Genes (9): LRP6 TMEM260 SLC44A1 SPTB DGCR2 PFN2 FGF10 EXOC5 SMG6

Column: NRR-18-2482_Suppl1.pdf-34-Unnamed_0; NRR-18-2482_Suppl1.pdf-34-Unnamed_15
Caption: Differentially expressed genes identified in this study (CSCI_4w vs. sham)
Genes (9): SNX13 ATP2B1 RPL31 CAMK2A CSNK2A2 NDST1 MAP4K4 CDC42 PABPC1

Column: NRR-18-2482_Suppl1.pdf-35-Unnamed_0; NRR-18-2482_Suppl1.pdf-35-Unnamed_15
Caption: Differentially expressed genes identified in this study (CSCI_4w vs. sham)
Genes (8): ACTN1 SPEG TRIB2 TFRC ING3 DAZAP1 VASH1 ASIC4

Column: NRR-18-2482_Suppl1.pdf-36-Unnamed_0; NRR-18-2482_Suppl1.pdf-36-Unnamed_15
Caption: Differentially expressed genes identified in this study (CSCI_4w vs. sham)
Genes (7): MARK2 AFF4 FBXW11 TRPC5 PALS1 TRHDE SMC1A

Column: NRR-18-2482_Suppl1.pdf-37-Unnamed_0; NRR-18-2482_Suppl1.pdf-37-Unnamed_15
Caption: Differentially expressed genes identified in this study (CSCI_4w vs. sham)
Genes (8): KDM5A PANX2 SMARCE1 PICALM LLGL2 DERL2 CLASP1 ST6GAL1

Column: NRR-18-2482_Suppl1.pdf-38-Unnamed_0; NRR-18-2482_Suppl1.pdf-38-Unnamed_15
Caption: Differentially expressed genes identified in this study (CSCI_4w vs. sham)
Genes (9): NCBP3 EED ATP2A3 CLNS1A SNCB NOTCH3 DPP8 NUAK1 PPP2R2C

Column: NRR-18-2482_Suppl1.pdf-39-Unnamed_0; NRR-18-2482_Suppl1.pdf-39-Unnamed_15
Caption: Differentially expressed genes identified in this study (CSCI_4w vs. sham)
Genes (11): DLG1 ZNF638 EIF4G3 ZNF532 RASAL2 FOSL2 FNDC3B SLC25A3 CACNG4 ACTB ZZEF1

Column: NRR-18-2482_Suppl1.pdf-40-Unnamed_0; NRR-18-2482_Suppl1.pdf-40-Unnamed_15
Caption: Differentially expressed genes identified in this study (CSCI_4w vs. sham)
Genes (8): GPC4 DGKD RAB7A KLHL20 PAX2 BAZ2A NT5C2 ACACB

Column: NRR-18-2482_Suppl1.pdf-41-Unnamed_0; NRR-18-2482_Suppl1.pdf-41-Unnamed_15
Caption: Differentially expressed genes identified in this study (CSCI_4w vs. sham)
Genes (10): RARB TOP2B ACTL6B USP33 DNAJC10 CTTNBP2 PPP1R12B DYNC1I2 PAK3 TM9SF3

Column: NRR-18-2482_Suppl1.pdf-42-Unnamed_0; NRR-18-2482_Suppl1.pdf-42-Unnamed_15
Caption: Differentially expressed genes identified in this study (CSCI_4w vs. sham)
Genes (9): FGFR1 CAPZB FBLN1 ACTN2 JADE1 GPR137B UBE2A FAM76B MAP2

Column: NRR-18-2482_Suppl1.pdf-43-Unnamed_0; NRR-18-2482_Suppl1.pdf-43-Unnamed_15
Caption: Differentially expressed genes identified in this study (CSCI_4w vs. sham)
Genes (9): RBFOX1 PPP2R5C MLLT10 PCM1 GNB1 ADCY2 UBE2K NRDC PIAS2

Column: NRR-18-2482_Suppl1.pdf-44-Unnamed_0; NRR-18-2482_Suppl1.pdf-44-Unnamed_15
Caption: Differentially expressed genes identified in this study (CSCI_4w vs. sham)
Genes (9): TNRC6C CIC OSBPL6 DDX1 BRINP1 MKNK1 RUNX1T1 ITCH THOC1

Column: NRR-18-2482_Suppl1.pdf-45-Unnamed_0; NRR-18-2482_Suppl1.pdf-45-Unnamed_15
Caption: Differentially expressed genes identified in this study (CSCI_4w vs. sham)
Genes (7): SLC4A4 RAB21 RIF1 RFX3 SMARCA2 RIMS1 EPB41L2

Column: NRR-18-2482_Suppl1.pdf-46-Unnamed_0; NRR-18-2482_Suppl1.pdf-46-Unnamed_15
Caption: Differentially expressed genes identified in this study (CSCI_4w vs. sham)
Genes (10): MEF2C KCNN2 PCNP PKP1 RSBN1 SESN1 CNOT4 DLGAP4 MID2 HSP90AA1

Column: NRR-18-2482_Suppl1.pdf-47-Unnamed_0; NRR-18-2482_Suppl1.pdf-47-Unnamed_15
Caption: Differentially expressed genes identified in this study (CSCI_4w vs. sham)
Genes (7): CCNT2 SMARCD3 AACS FAM135A DLG3 BZW1 EPB41L3

Column: NRR-18-2482_Suppl1.pdf-48-Unnamed_0; NRR-18-2482_Suppl1.pdf-48-Unnamed_15
Caption: Differentially expressed genes identified in this study (CSCI_4w vs. sham)
Genes (8): GSK3B XPO1 ERC1 DOP1A KAT6A ULK2 TRPM3 NFE2L1

Column: NRR-18-2482_Suppl1.pdf-49-Unnamed_0; NRR-18-2482_Suppl1.pdf-49-Unnamed_15
Caption: Differentially expressed genes identified in this study (CSCI_4w vs. sham)
Genes (8): TNPO1 RRAGB PLOD1 SMAP2 YTHDC1 GSTP1 APLP2 RPS5

Column: NRR-18-2482_Suppl1.pdf-50-Unnamed_0; NRR-18-2482_Suppl1.pdf-50-Unnamed_15
Caption: Differentially expressed genes identified in this study (CSCI_4w vs. sham)
Genes (9): CTTN MECOM ZNF213 MAPRE3 ATRX BCORL1 RAB10 EIF3I NCOA1

Column: NRR-18-2482_Suppl1.pdf-51-Unnamed_0; NRR-18-2482_Suppl1.pdf-51-Unnamed_15
Caption: Differentially expressed genes identified in this study (CSCI_4w vs. sham)
Genes (7): DDHD2 CEACAM6 EPS15 POMGNT1 DNAJA1 NFX1 ATG16L1

Column: NRR-18-2482_Suppl1.pdf-52-Unnamed_0; NRR-18-2482_Suppl1.pdf-52-Unnamed_15
Caption: Differentially expressed genes identified in this study (CSCI_4w vs. sham)
Genes (7): HUWE1 TMED2 ZFAND6 TXLNG ACHE NOX4 NLK

Column: NRR-18-2482_Suppl1.pdf-53-Unnamed_0; NRR-18-2482_Suppl1.pdf-53-Unnamed_15
Caption: Differentially expressed genes identified in this study (CSCI_4w vs. sham)
Genes (8): PSMC5 DNM1L GMCL1 PHACTR3 GNAS ADD1 ATXN7L3 GNAO1

Column: NRR-18-2482_Suppl1.pdf-54-Unnamed_0; NRR-18-2482_Suppl1.pdf-54-Unnamed_15
Caption: Differentially expressed genes identified in this study (CSCI_4w vs. sham)
Genes (9): DOCK3 EPB41L1 KHSRP ATRN CNOT3 TMEM40 NSFL1C ERGIC2 C3orf18

Column: NRR-18-2482_Suppl1.pdf-55-Unnamed_0; NRR-18-2482_Suppl1.pdf-55-Unnamed_15
Caption: Differentially expressed genes identified in this study (CSCI_4w vs. sham)
Genes (9): DYNLL1 SNX5 ESF1 DZANK1 SLC23A2 XRN2 EBF4 ANAPC5 DNAAF9

Column: NRR-18-2482_Suppl1.pdf-56-Unnamed_0; NRR-18-2482_Suppl1.pdf-56-Unnamed_15
Caption: Differentially expressed genes identified in this study (CSCI_4w vs. sham)
Genes (10): KIF16B TRMT6 BRAP IGBP1 TASP1 ERP29 RPLP0 GRAMD1A FUS FXYD3

Column: NRR-18-2482_Suppl1.pdf-57-Unnamed_0; NRR-18-2482_Suppl1.pdf-57-Unnamed_15
Caption: Differentially expressed genes identified in this study (CSCI_4w vs. sham)
Genes (8): STRN4 PAPOLA PCBP4 SLC9A1 YPEL3 IRAK3 MLF2 NUDC

Column: NRR-18-2482_Suppl1.pdf-58-Unnamed_0; NRR-18-2482_Suppl1.pdf-58-Unnamed_15
Caption: Differentially expressed genes identified in this study (CSCI_4w vs. sham)
Genes (7): TFAP4 EFNB1 GOLGA3 GLG1 TNRC6A PDPR PABPC4

Column: NRR-18-2482_Suppl1.pdf-59-Unnamed_0; NRR-18-2482_Suppl1.pdf-59-Unnamed_15
Caption: Differentially expressed genes identified in this study (CSCI_4w vs. sham)
Genes (9): RAPGEF4 FH SEL1L3 RBM27 EXOC1 POU4F3 NRCAM MAP3K20 TXNL1

Column: NRR-18-2482_Suppl1.pdf-60-Unnamed_0; NRR-18-2482_Suppl1.pdf-60-Unnamed_15
Caption: Differentially expressed genes identified in this study (CSCI_4w vs. sham)
Genes (9): CDV3 HECTD1 PITPNM3 SLC17A6 ZFHX4 JPH4 PPP2R3C SLC22A17 NLRP1

Column: NRR-18-2482_Suppl1.pdf-61-Unnamed_0; NRR-18-2482_Suppl1.pdf-61-Unnamed_15
Caption: Differentially expressed genes identified in this study (CSCI_4w vs. sham)
Genes (7): SEMA6A EZR TRPM7 MYL6 AGO1 HNRNPC TOX4

Column: NRR-18-2482_Suppl1.pdf-62-Unnamed_0; NRR-18-2482_Suppl1.pdf-62-Unnamed_15
Caption: Differentially expressed genes identified in this study (CSCI_4w vs. sham)
Genes (11): SH2D3C NUP50 CWF19L1 MSH2 CBX5 WHRN BTAF1 MAP3K1 EPB41L4B SUCO ARCN1

Column: NRR-18-2482_Suppl1.pdf-63-Unnamed_0; NRR-18-2482_Suppl1.pdf-63-Unnamed_15
Caption: Differentially expressed genes identified in this study (CSCI_4w vs. sham)
Genes (8): HIVEP1 SORBS1 WAC CDC5L HSP90AB1 BRPF3 SRPK1 CREM

Column: NRR-18-2482_Suppl1.pdf-64-Unnamed_0; NRR-18-2482_Suppl1.pdf-64-Unnamed_15
Caption: Differentially expressed genes identified in this study (CSCI_4w vs. sham)
Genes (8): ABLIM1 HNRNPH3 ITPR3 SH3GLB1 SCD SIRT1 PCSK5 ABL1

Column: NRR-18-2482_Suppl1.pdf-65-Unnamed_0; NRR-18-2482_Suppl1.pdf-65-Unnamed_15
Caption: Differentially expressed genes identified in this study (CSCI_4w vs. sham)
Genes (6): NDUFB7 FBXL19 MACROH2A2 RAB18 HNRNPM NRP1

Column: NRR-18-2482_Suppl1.pdf-66-Unnamed_0; NRR-18-2482_Suppl1.pdf-66-Unnamed_15
Caption: Differentially expressed genes identified in this study (CSCI_4w vs. sham)
Genes (7): POLR2E TIMM13 TECR CRKL CABIN1 SMARCB1 CDC34

Column: NRR-18-2482_Suppl1.pdf-67-Unnamed_0
Caption: Differentially expressed genes identified in this study (CSCI_4w vs. sham)
Genes (8): CARD10 PATZ1 PICK1 SEPTIN3 TBC1D10A SNRPD3 TRIOBP GGT1

Column: NRR-18-2482_Suppl1.pdf-67-Unnamed_15
Caption: Differentially expressed genes identified in this study (CSCI_4w vs. sham)
Genes (7): TBC1D10A SNRPD3 PICK1 CARD10 TRIOBP GGT1 PATZ1

Column: NRR-18-2482_Suppl1.pdf-68-Unnamed_0; NRR-18-2482_Suppl1.pdf-68-Unnamed_15
Caption: Differentially expressed genes identified in this study (CSCI_4w vs. sham)
Genes (9): NEFH HMGXB4 GTPBP1 SBF1 THOC5 TIMP3 PPP6R2 TCF20 DDX17

Column: NRR-18-2482_Suppl1.pdf-69-Unnamed_0; NRR-18-2482_Suppl1.pdf-69-Unnamed_15
Caption: Differentially expressed genes identified in this study (CSCI_4w vs. sham)
Genes (8): KCTD17 MYH9 RBX1 CABP7 RBFOX2 SYNGR1 APOL1 TNRC6B

Column: NRR-18-2482_Suppl1.pdf-70-Unnamed_0; NRR-18-2482_Suppl1.pdf-70-Unnamed_15
Caption: Differentially expressed genes identified in this study (CSCI_4w vs. sham)
Genes (9): AHSA1 TRIM9 PPM1A CNIH1 SNW1 PSMC6 PRMT5 BRD1 ZC3H7B

Column: NRR-18-2482_Suppl1.pdf-71-Unnamed_0; NRR-18-2482_Suppl1.pdf-71-Unnamed_15
Caption: Differentially expressed genes identified in this study (CSCI_4w vs. sham)
Genes (8): HIF1A SLC8A3 ZC3H14 EIF5 SUSD6 DICER1 SRSF5 SIX4

Column: NRR-18-2482_Suppl1.pdf-72-Unnamed_0; NRR-18-2482_Suppl1.pdf-72-Unnamed_15
Caption: Differentially expressed genes identified in this study (CSCI_4w vs. sham)
Genes (8): ARHGAP5 PCNX1 VRK1 ACIN1 PABPN1 PPP4R3A PSMC1 YY1

Column: NRR-18-2482_Suppl1.pdf-73-Unnamed_0; NRR-18-2482_Suppl1.pdf-73-Unnamed_15
Caption: Differentially expressed genes identified in this study (CSCI_4w vs. sham)
Genes (9): BRMS1L DCAF11 UQCC1 TRPC4AP CHD8 HNF4A PYGB PNN ZMYND8

Column: NRR-18-2482_Suppl1.pdf-74-Unnamed_0; NRR-18-2482_Suppl1.pdf-74-Unnamed_15
Caption: Differentially expressed genes identified in this study (CSCI_4w vs. sham)
Genes (7): CSNK2A1 ADNP HM13 NFATC2 RNF24 PSMA7 NDRG3

Column: NRR-18-2482_Suppl1.pdf-75-Unnamed_0; NRR-18-2482_Suppl1.pdf-75-Unnamed_15
Caption: Differentially expressed genes identified in this study (CSCI_4w vs. sham)
Genes (9): HCK KIF3B SNPH PLCB4 IDH3B JAG1 PAK5 NOP56 MYL9

Column: NRR-18-2482_Suppl1.pdf-76-Unnamed_0; NRR-18-2482_Suppl1.pdf-76-Unnamed_15
Caption: Differentially expressed genes identified in this study (CSCI_4w vs. sham)
Genes (7): CHMP4B RPRD1B PIGU AHCY PPP1R16B SLC32A1 MAP1LC3A

Column: NRR-18-2482_Suppl1.pdf-77-Unnamed_0; NRR-18-2482_Suppl1.pdf-77-Unnamed_15
Caption: Differentially expressed genes identified in this study (CSCI_4w vs. sham)
Genes (10): VAPA USP14 SMAD7 RIOK3 CELF4 NOL4 CSTF2 RNMT MYL12A TNNC2

Column: NRR-18-2482_Suppl1.pdf-78-Unnamed_0; NRR-18-2482_Suppl1.pdf-78-Unnamed_15
Caption: Differentially expressed genes identified in this study (CSCI_4w vs. sham)
Genes (7): PSMD10 STAG2 ATP11C ATG4A GLRA2 XIAP AMMECR1

Column: NRR-18-2482_Suppl1.pdf-79-Unnamed_0; NRR-18-2482_Suppl1.pdf-79-Unnamed_15
Caption: Differentially expressed genes identified in this study (CSCI_4w vs. sham)
Genes (9): SMARCA1 SMS RBBP7 PGK1 ZC3H12B EEA1 CDK16 CCDC22 FMR1

Column: NRR-18-2482_Suppl1.pdf-80-Unnamed_0; NRR-18-2482_Suppl1.pdf-80-Unnamed_15
Caption: Differentially expressed genes identified in this study (CSCI_4w vs. sham)
Genes (9): RBM3 PORCN MAGED2 ZDHHC15 PCYT1B FGF14 FGD1 PIN4 NALCN

Column: NRR-18-2482_Suppl1.pdf-81-Unnamed_0; NRR-18-2482_Suppl1.pdf-81-Unnamed_15
Caption: Differentially expressed genes identified in this study (CSCI_4w vs. sham)
Genes (8): NUTF2 INTS6 SUPT20H HSF4 FNDC3A FGF9 NUP93 KPNA3

Column: NRR-18-2482_Suppl1.pdf-82-Unnamed_0; NRR-18-2482_Suppl1.pdf-82-Unnamed_15
Caption: Differentially expressed genes identified in this study (CSCI_4w vs. sham)
Genes (8): CTCF ZNF423 NFAT5 CBLN1 NME3 PSMD7 N4BP1 PARD6A

Column: NRR-18-2482_Suppl1.pdf-83-Unnamed_0; NRR-18-2482_Suppl1.pdf-83-Unnamed_15
Caption: Differentially expressed genes identified in this study (CSCI_4w vs. sham)
Genes (10): COTL1 TOX3 GSPT1 COG4 MAZ RPGRIP1L PLA2G15 SALL1 WDR59 UBFD1

Column: NRR-18-2482_Suppl1.pdf-84-Unnamed_0; NRR-18-2482_Suppl1.pdf-84-Unnamed_15
Caption: Differentially expressed genes identified in this study (CSCI_4w vs. sham)
Genes (10): CORO2B IGDCC4 HERC1 CSK RAB11A LACTB CCP110 CTSH EHD4 TRIP4

Column: NRR-18-2482_Suppl1.pdf-85-Unnamed_0; NRR-18-2482_Suppl1.pdf-85-Unnamed_15
Caption: Differentially expressed genes identified in this study (CSCI_4w vs. sham)
Genes (10): ZDHHC2 EIF3J TMEM87A SFRP1 FZD3 EYA1 TJP1 INTS9 UBE2W GABPB1

Column: NRR-18-2482_Suppl1.pdf-86-Unnamed_0; NRR-18-2482_Suppl1.pdf-86-Unnamed_15
Caption: Differentially expressed genes identified in this study (CSCI_4w vs. sham)
Genes (10): STMN2 GDAP1 PLAT RAB2A UBR5 NCALD EMC2 TRPS1 JPH1 EIF3E

Column: NRR-18-2482_Suppl1.pdf-87-Unnamed_0; NRR-18-2482_Suppl1.pdf-87-Unnamed_15
Caption: Differentially expressed genes identified in this study (CSCI_4w vs. sham)
Genes (8): INTS10 CLPTM1 TUSC3 SNRNP70 PPP2CB HNRNPL MCM4 NEFM

Column: NRR-18-2482_Suppl1.pdf-88-Unnamed_0; NRR-18-2482_Suppl1.pdf-88-Unnamed_15
Caption: Differentially expressed genes identified in this study (CSCI_4w vs. sham)
Genes (11): PPP6R1 NOVA2 AKAP8 HNRNPUL1 PDCD5 HACL2 DYRK1B OAZ1 CLASRP PLD3 GPI

Column: NRR-18-2482_Suppl1.pdf-89-Unnamed_0; NRR-18-2482_Suppl1.pdf-89-Unnamed_15
Caption: Differentially expressed genes identified in this study (CSCI_4w vs. sham)
Genes (10): PPP2R1A LIM2 RPS19 TGFB1 MAG USF2 MYH14 MEGF8 CEACAM5 TNPO2

Column: NRR-18-2482_Suppl1.pdf-90-Unnamed_0; NRR-18-2482_Suppl1.pdf-90-Unnamed_15
Caption: Differentially expressed genes identified in this study (CSCI_4w vs. sham)
Genes (9): DNAJC2 HBP1 GRIK5 NAMPT SP4 PMPCB CBLL1 MTPN WDR91

Column: NRR-18-2482_Suppl1.pdf-91-Unnamed_0; NRR-18-2482_Suppl1.pdf-91-Unnamed_15
Caption: Differentially expressed genes identified in this study (CSCI_4w vs. sham)
Genes (7): HOXA2 HOXA3 CAV2 HOXA5 OGDH DNAJB6 HOXA6

Column: NRR-18-2482_Suppl1.pdf-92-Unnamed_0
Caption: Differentially expressed genes identified in this study (CSCI_4w vs. sham)
Genes (9): IMPDH1 GARS1 GLCCI1 AGFG2 TAX1BP1 PTPRZ1 PHF14 WASL SPAM1

Column: NRR-18-2482_Suppl1.pdf-92-Unnamed_15
Caption: Differentially expressed genes identified in this study (CSCI_4w vs. sham)
Genes (8): PTPRZ1 TAX1BP1 IMPDH1 AGFG2 PHF14 GLCCI1 WASL SPAM1

Column: NRR-18-2482_Suppl1.pdf-93-Unnamed_0; NRR-18-2482_Suppl1.pdf-93-Unnamed_15
Caption: Differentially expressed genes identified in this study (CSCI_4w vs. sham)
Genes (9): ACTR3C RHEB MEST PRKAG2 AEBP1 NRF1 POU6F2 EIF4H EZH2

Column: NRR-18-2482_Suppl1.pdf-94-Unnamed_0; NRR-18-2482_Suppl1.pdf-94-Unnamed_15
Caption: Differentially expressed genes identified in this study (CSCI_4w vs. sham)
Genes (8): AKNA DNM1 TGFBR1 CDC37L1 TLE4 MEGF9 FSD1L LHX2

Column: NRR-18-2482_Suppl1.pdf-95-Unnamed_0; NRR-18-2482_Suppl1.pdf-95-Unnamed_15
Caption: Differentially expressed genes identified in this study (CSCI_4w vs. sham)
Genes (9): ABHD17B ZFAND5 ERLIN1 RAB11FIP2 RAPGEF1 EIF3A FUBP3 ELAVL2 UBE2R2

Column: NRR-18-2482_Suppl1.pdf-96-Unnamed_0; NRR-18-2482_Suppl1.pdf-96-Unnamed_15
Caption: Differentially expressed genes identified in this study (CSCI_4w vs. sham)
Genes (8): FBXW4 ARHGAP21 GBF1 MAPK8 DDX50 PPP3CB CCSER2 TNKS2

Column: NRR-18-2482_Suppl1.pdf-97-Unnamed_0; NRR-18-2482_Suppl1.pdf-97-Unnamed_15
Caption: Differentially expressed genes identified in this study (CSCI_4w vs. sham)
Genes (11): GLRX3 LGI1 CCNY SHOC2 CUL2 RPL28 EBF3 SORCS1 ZMIZ1 CUEDC2 CPEB3

Column: NRR-18-2482_Suppl1.pdf-98-Unnamed_0
Caption: Differentially expressed genes identified in this study (CSCI_4w vs. sham)
Genes (9): RUNDC3A RPL19 TBC1D12 UBTF WNT3 SEPTIN4 GIT1 NUFIP2 FBXL20

Column: NRR-18-2482_Suppl1.pdf-98-Unnamed_15
Caption: Differentially expressed genes identified in this study (CSCI_4w vs. sham)
Genes (8): RUNDC3A NUFIP2 FBXL20 UBTF GIT1 TBC1D12 RPL19 WNT3

Column: NRR-18-2482_Suppl1.pdf-99-Unnamed_0; NRR-18-2482_Suppl1.pdf-99-Unnamed_15
Caption: Differentially expressed genes identified in this study (CSCI_4w vs. sham)
Genes (8): HOXB6 MED13 RPS6KB1 PFN1 CBX1 KPNB1 MTMR4 CAMTA2

Column: NRR-18-2482_Suppl1.pdf-100-Unnamed_0; NRR-18-2482_Suppl1.pdf-100-Unnamed_15
Caption: Differentially expressed genes identified in this study (CSCI_4w vs. sham)
Genes (9): DDX5 CNTNAP1 MED31 CCDC47 SYNGR2 PSMD11 AKAP10 MLX LGALS3BP

Column: NRR-18-2482_Suppl1.pdf-101-Unnamed_0; NRR-18-2482_Suppl1.pdf-101-Unnamed_15
Caption: Differentially expressed genes identified in this study (CSCI_4w vs. sham)
Genes (9): EFNB3 HDAC5 HLF EFTUD2 COL1A1 YWHAE EZH1 SMURF2 LUC7L3

Column: NRR-18-2482_Suppl1.pdf-102-Unnamed_0; NRR-18-2482_Suppl1.pdf-102-Unnamed_15
Caption: Differentially expressed genes identified in this study (CSCI_4w vs. sham)
Genes (8): PHF12 SUPT6H ALDOC WSB1 MAP2K6 MYH3 PHOX2B TNFAIP1

Column: NRR-18-2482_Suppl1.pdf-103-Unnamed_0; NRR-18-2482_Suppl1.pdf-103-Unnamed_15
Caption: Differentially expressed genes identified in this study (CSCI_4w vs. sham)
Genes (12): KLHL2 UBE2D3 CHIC2 SLAIN2 CPE DCUN1D4 NOAZFP FRG1 CLCN3 ELF2 MAPK10 USP46

Column: NRR-18-2482_Suppl1.pdf-104-Unnamed_0; NRR-18-2482_Suppl1.pdf-104-Unnamed_15
Caption: Differentially expressed genes identified in this study (CSCI_4w vs. sham)
Genes (8): FBXW7 NSD2 GALNT7 DHX15 TRIM2 RAPGEF2 TBC1D19 GLRB

Column: NRR-18-2482_Suppl1.pdf-105-Unnamed_0; NRR-18-2482_Suppl1.pdf-105-Unnamed_15
Caption: Differentially expressed genes identified in this study (CSCI_4w vs. sham)
Genes (9): MTCH2 CTSC ELP4 HSPA8 PPARGC1A FNBP4 LPXN KLF3 DDX25

Column: NRR-18-2482_Suppl1.pdf-106-Unnamed_0; NRR-18-2482_Suppl1.pdf-106-Unnamed_15
Caption: Differentially expressed genes identified in this study (CSCI_4w vs. sham)
Genes (10): CHORDC1 UBE4A GALNT18 PPP6R3 NRXN2 TRIM3 KMT5B PRPF19 OSBP EIF4G2

Column: NRR-18-2482_Suppl1.pdf-107-Unnamed_0; NRR-18-2482_Suppl1.pdf-107-Unnamed_15
Caption: Differentially expressed genes identified in this study (CSCI_4w vs. sham)
Genes (7): SLC1A2 AMBRA1 SOX6 CBL HIPK3 MADD DDX6

Column: NRR-18-2482_Suppl1.pdf-108-Unnamed_0; NRR-18-2482_Suppl1.pdf-108-Unnamed_15
Caption: Differentially expressed genes identified in this study (CSCI_4w vs. sham)
Genes (7): CAPRIN2 GTF2H1 PITPNM1 NUP98 PRPF40B C11orf58 DAO

Column: NRR-18-2482_Suppl1.pdf-109-Unnamed_0; NRR-18-2482_Suppl1.pdf-109-Unnamed_15
Caption: Differentially expressed genes identified in this study (CSCI_4w vs. sham)
Genes (10): ATP5F1B PRMT8 DUSP16 METAP2 ELK3 PTGES3 RSRC2 KCTD10 PPM1H KCNA1

Column: NRR-18-2482_Suppl1.pdf-110-Unnamed_0; NRR-18-2482_Suppl1.pdf-110-Unnamed_15
Caption: Differentially expressed genes identified in this study (CSCI_4w vs. sham)
Genes (10): RAB5B NAA25 USP5 CPSF6 COPZ1 CHD4 CAND1 CNOT2 TPI1 ING4

Column: NRR-18-2482_Suppl1.pdf-111-Unnamed_0; NRR-18-2482_Suppl1.pdf-111-Unnamed_15
Caption: Differentially expressed genes identified in this study (CSCI_4w vs. sham)
Genes (7): PRKAB1 SASH1 C2CD5 ASF1A LDHB RIC8B ATN1

Column: NRR-18-2482_Suppl1.pdf-112-Unnamed_0; NRR-18-2482_Suppl1.pdf-112-Unnamed_15
Caption: Differentially expressed genes identified in this study (CSCI_4w vs. sham)
Genes (11): PTP4A1 MED23 C6orf62 CCNC RPS12 EYA4 WASF1 E2F3 STK38 SMAP1 SRSF3

Column: NRR-18-2482_Suppl1.pdf-113-Unnamed_0; NRR-18-2482_Suppl1.pdf-113-Unnamed_15
Caption: Differentially expressed genes identified in this study (CSCI_4w vs. sham)
Genes (9): SOBP PTK7 HECA TFEB TBP UNC93A EPM2A ARFGEF3 QKI

Column: NRR-18-2482_Suppl1.pdf-114-Unnamed_0; NRR-18-2482_Suppl1.pdf-114-Unnamed_15
Caption: Differentially expressed genes identified in this study (CSCI_4w vs. sham)
Genes (8): SENP6 VEGFA PRP4K ENPP5 CDC50A SRF FBRSL1 GMDS

Column: NRR-18-2482_Suppl1.pdf-115-Unnamed_0; NRR-18-2482_Suppl1.pdf-115-Unnamed_15
Caption: Differentially expressed genes identified in this study (CSCI_4w vs. sham)
Genes (10): TENT4A HMGCR CLK4 PDE8B HSPA9 ERBIN PFDN1 SPARC BRD8 FAF2
